Paper: PMC9874864
Gene lists read by software from the paper's tables and supplementary files (Rummagene). Names were converted to human gene symbols, whatever the organism studied; row order is not kept.

Column: fimmu-13-1099892.nxml--Protein
Caption: process, some enzymes also have a prominent role in regulating the immune microenvironment ( **Table 3**)  Related functions of lysine demethylase and tumor immunityERVMHC-ICD274, CD47MEF2DPD-L1TGF-β1TCF1EOMESJAG1KLF5, SMAD4HOXC4CXCL10ARID3BIFNGR1PTENSETDB1STINGCXCL9,CXCL10GZMB, FasL
Genes (11): KDM4C KDM4A KDM4B KDM6A KDM3A KDM5A KDM5B KDM2A KDM6B KDM4D KDM1A

Column: fimmu-13-1099892.nxml--Target
Genes (12): PTEN STING1 ARID3B CXCL10 CD274 SETDB1 EOMES HNF1A IFNGR1 JAG1 MEF2D HOXC4
